Paper: PMC8647151
Source: Rummagene, which extracts columns of genes from supplementary tables. Genes are given as human symbols even where the study used another organism, and not in the table's order.

Column: EMBR-22-e53007-s003.docx-0-Symbol
Caption: (PLK1) was one of 19 proteins that were significantly enriched in EBNA2 co‐immunoprecipitates (Table **EV1**)  Table EV1  Click here for additional data file
Genes (17): CTSB, LBR, PLK1, ADD3, PAXIP1, SDF2L1, YWHAQ, CCT3, CCT5, ATAD3B, NAP1L1, LACTB, DYNLL1, DNAJB11, SDF2, ATAD3A, SNRPN
